Paper: PMC3111643
Source: Rummagene, which extracts columns of genes from supplementary tables. Genes are given as human symbols even where the study used another organism, and not in the table's order.

Column: ijms-12-01936.nxml--Molecule
Caption: recovery, chitin-based materials can regulate key factors, expanding its role from a structural-supporting scaffold (**Table 3**)  Activity modulation of bioactive molecules by chitin-based scaffolds in tissue engineering applicationsFGF7Cell proliferationAdhesion decreaseFGF10HGFChemotaxisFGF2EGF
Genes (5): EGF, FGF10, FGF2, FGF7, HGF
